Paper: PMC7442385
Source: Rummagene, which extracts columns of genes from supplementary tables. Genes are given as human symbols even where the study used another organism, and not in the table's order.

Column: sbz060_suppl_supplemental_material.docx-3-Gene_name
Caption: screening, 116 studies remained for full text assessment. Of these, we excluded 81 studies (**supplementary table 1**)  Click here for additional data file
Genes (13): DLG4, DLG3, NSF, DLG1, NEFL, FRMPD4, CFL1, TAMALIN, MPDZ, GRIP1, NCDN, PAK1, DLGAP4
